Paper: PMC4864310
Source: Rummagene, which extracts columns of genes from supplementary tables. Genes are given as human symbols even where the study used another organism, and not in the table's order.

Column: pcbi.1004919.s008.xlsx-CpGs67_csv-gene_symb
Caption: BE onset times. Additional information on each of the 67 CpGs is provided in **S2 Table**  (Epi)genetic information for BE clock CpG set.For 67 total CpGs in BE clock set, columns of this table (in order) correspond to CpG name, gene location of CpG (IGR: intergenic region), chromosome location of CpG, CpG island type location (“‘OpenSea” indicates that the CpG does not lie in a CpG island), CpG island name, whether the CpG is on a promoter region, the CpG-specific population rate from linear regression over 30 D2 samples, and the drift rates for each CpG derived from the D1 and DV patients, respectively. The DV prior drift rates were used as prior information in the BE clock model.(XLSX)  Click here for additional data file
Genes (40): NETO2, CACNA2D2, ZNF114, LOC728392, NRG2, MAST1, PRR16, ZNF256, LBH, GASK1A, INSM2, ERICH6B, ALPL, FBXL18, SV2B, PAX6, VASH1, ZNF559, CNTN2, AKR1B1, WNT5A, RAB39A, RAB31, HCK, MTCL3, WNT9B, MYH11, GPR88, IGDCC3, MAGI2, MSC, GALNT14, CHAT, ATP12A, TTC9B, PTGER3, CCDC184, IGFBP5, NPHP1, CACNA1E
